Gene lists read by software from the paper's tables and supplementary files (Rummagene). Names were converted to human gene symbols, whatever the organism studied; row order is not kept.

Genes (7): ICAM1 IL1B PECAM1 SELE SERPINE1 TF VEGFA
Column: cjh-42-08-693.nxml--内皮细胞标志物
Caption: TA-TMA发病机制尚不明确，目前主要认为与多种因素引起的血管内皮细胞损伤有关，如预处理方案、免疫抑制剂应用、补体系统异常、感染和移植物抗宿主病（GVHD）等[7]。炎症因子（IL-1、IL-8、TNF-α等）、血栓调节蛋白和中性粒细胞胞外诱捕网（NET）等参与TA-TMA内皮损伤的发病机制（**表1**  造血干细胞移植相关TA-TMA内皮细胞标志物及补体异常相关参数[7],[10],[16]–[17]C3C5b-9C4dCFHCFHR1CFHR3CFHR4CFHR5CFICFBTHBDBaCD46或MCPCD55

Genes (10): C3 CD55 CFB CFH CFHR1 CFHR3 CFHR4 CFHR5 CFI THBD
Column: cjh-42-08-693.nxml--补体

Paper: PMC8501284
